Paper: PMC11061979 (part 2 of 2)
Source: Rummagene, which extracts columns of genes from supplementary tables. Genes are given as human symbols even where the study used another organism, and not in the table's order.

Column: 12967_2024_5178_MOESM2_ESM.xlsx-Table_S6-Table_S6_Summary_of_results_for_Bayesian_colocalization_analysis; 12967_2024_5178_MOESM2_ESM.xlsx-Table_S7-Table_S7_Summary_of_Summary-data-based_Mendelian_randomization_SMR_analysis_results; 12967_2024_5178_MOESM2_ESM.xlsx-Table_S7-Unnamed_1; 12967_2024_5178_MOESM2_ESM.xlsx-Table_S7-Unnamed_3; 12967_2024_5178_MOESM2_ESM.xlsx-Table_S9-Table_S9_Evidence_grading_results_for_causal_proteins; and 1 more
Genes (13): ABO, APOB, COL6A3, FES, FGF5, IL6R, LPA, PCSK9, PGF, SWAP70, TAGLN2, TGFB1, VAMP5

Column: 12967_2024_5178_MOESM2_ESM.xlsx-Table_S13-Table_S13_The_associtaions_of_causal_proteins_and_ischemic_heart_disease_in_Phenome-wide_Mendelian_randomization_analysis; 12967_2024_5178_MOESM2_ESM.xlsx-Table_S14-Table_S14_The_associtaions_of_causal_proteins_and_myocardial_infarction_in_Phenome-wide_Mendelian_randomization_analysis
Genes (12): ABO, APOB, COL6A3, FES, FGF5, IL6R, LPA, PCSK9, PGF, SWAP70, TAGLN2, TGFB1

Column: 12967_2024_5178_MOESM2_ESM.xlsx-Table_S16-Unnamed_3
Genes (108): ACE, ADRA1A, ADRA1B, ADRA1D, ADRA2A, ADRA2B, ADRA2C, ADRB1, ADRB2, ADRB3, AGTR1, AHR, AKR1C1, ANPEP, BDKRB1, CA1, CACNA1B, CACNA1C, CACNA1D, CACNA1F, CACNA1I, CACNA1S, CACNA2D3, CACNB1, CACNB2, CACNB3, CACNB4, CASP1, CASP3, CCND1, DPP4, EDNRA, F10, F2, F2R, FCGR2A, FCGR2B, GJA1, GUCY1A2, HDAC2, HIF1A, HMGCR, HSPA5, IKBKB, ITGA2B, ITGB3, KCNH2, KCNJ12, KCNJ14, KCNJ2, KCNJ4, LTA4H, MAPK1, MAPK15, MAPK3, MAPK4, MAPK6, MAPK7, MMP2, MMP9, MYC, NDUFC2, NEU1, NFKBIA, NPC1L1, NPPB, NPR1, NR1I2, NR1I3, NR3C2, P2RY12, PCNA, PCSK9, PRKAA1, PRKAA2, PRKAB1, PRKAB2, PRKAG1, PRKAG2, PRKAG3, PTGS1, PTGS2, RPS6KA3, SCN10A, SCN11A, SCN1A, SCN1B, SCN2A, SCN2B, SCN3A, SCN3B, SCN4A, SCN4B, SCN5A, SCN7A, SCN8A, SCN9A, SELE, SERPINC1, SMPD1, SOAT1, TNFAIP6, TP53, TUBB, VCAM1, VEGFA, VKORC1, VTN

Column: 12967_2024_5178_MOESM2_ESM.xlsx-Table_S17-Unnamed_6
Genes (5): FES, IL6R, SWAP70, TGFB1, VAMP5

Column: 12967_2024_5178_MOESM2_ESM.xlsx-Table_S19-Table_S19_Genetic_instruments_for_1850_plasma_proteins
Genes (1806): A1BG, A2M, A2ML1, A4GALT, AARS1, AARSD1, ABHD10, ABLIM3, ABO, ACAA1, ACADM, ACADSB, ACADVL, ACAN, ACAT1, ACAT2, ACE, ACOT13, ACOT8, ACOX1, ACP1, ACP5, ACP6, ACTA2, ACVRL1, ACY1, ADA, ADA2, ADAM15, ADAM22, ADAM23, ADAM8, ADAMTS13, ADAMTS15, ADAMTS16, ADAMTS5, ADAMTS8, ADAMTSL1, ADAMTSL2, ADGRB3, ADGRE2, ADGRE5, ADGRF5, ADGRG1, ADH1A, ADH1C, ADH4, ADH5, ADH6, ADH7, ADIPOQ, ADM, ADM2, ADSS1, AFM, AFP, AGAP2, AGRN, AGRP, AGT, AGXT, AHCY, AHSG, AIF1L, AK1, AKR1A1, AKR1B1, AKR1C1, AKR1C4, AKR7A2, AKR7A3, AKT3, ALAD, ALCAM, ALDH1A1, ALDH3A1, ALDH6A1, ALDOB, ALDOC, ALKBH3, ALPG, ALPP, AMIGO2, AMN, AMY2A, AMY2B, ANG, ANGPT1, ANGPT2, ANGPTL1, ANGPTL2, ANGPTL3, ANGPTL7, ANKRD27, ANPEP, ANTXR2, ANXA11, ANXA2, ANXA4, ANXA5, AOC1, AOC3, AP1G2, AP2A2, APBB1IP, APCS, APMAP, APOA4, APOA5, APOB, APOBEC3G, APOC1, APOC3, APOE, APOF, APOH, APOL1, APOL3, APP, APRT, ARB2A, AREG, ARFIP1, ARG1, ARG2, ARHGAP45, ARHGEF25, ARPC1B, ARSA, ARSB, ARSK, ART3, ART4, ASAH2, ASF1A, ASGR1, ASL, ASPH, ASPN, ASRGL1, ATOX1, ATP1B2, ATP5IF1, ATRN, ATXN10, ATXN3, AXIN1, AXL, AZGP1, B3GALT6, B3GAT3, B3GLCT, B3GNT8, B4GALT1, B4GALT2, B4GALT6, B4GAT1, BAG3, BAIAP2, BANK1, BCAM, BCAN, BCAT2, BCHE, BDH2, BDNF, BET1L, BID, BIN1, BIN2, BLMH, BLVRB, BMP6, BMPER, BOC, BOLA1, BOLA3, BPHL, BPI, BPIFB1, BPNT2, BRSK2, BSG, BST1, BST2, BTC, BTD, BTNL8, BTNL9, C1QA, C1QC, C1QTNF3, C1QTNF5, C1QTNF9, C1R, C1RL, C1S, C1orf198, C2CD2L, C3, C4BPA, C5, C6, C7, C8G, C9, CA1, CA10, CA12, CA13, CA14, CA3, CA4, CA5A, CA6, CA8, CABLES2, CACNA2D3, CADM1, CALCA, CALCB, CALCOCO1, CALCOCO2, CAMKK1, CAMP, CANT1, CAPG, CAPN2, CARD9, CASP3, CASP8, CASS4, CAT, CBLN1, CBLN4, CBR1, CBR3, CC2D1A, CCDC126, CCDC134, CCDC80, CCL13, CCL14, CCL15, CCL16, CCL17, CCL18, CCL2, CCL20, CCL22, CCL23, CCL24, CCL25, CCL26, CCL27, CCL3, CCL3L1, CCL4, CCL4L1, CCL5, CCL7, CCL8, CCM2, CCN1, CCN2, CCN3, CCN4, CCNH, CCS, CD109, CD14, CD160, CD163, CD164, CD177, CD1C, CD200, CD200R1, CD207, CD209, CD22, CD244, CD274, CD276, CD28, CD300A, CD300C, CD300E, CD300LF, CD300LG, CD302, CD33, CD38, CD4, CD40, CD46, CD48, CD55, CD58, CD59, CD5L, CD6, CD63, CD68, CD69, CD7, CD70, CD72, CD74, CD79B, CD83, CD8A, CDC27, CDCP1, CDH17, CDH2, CDH5, CDH6, CDHR2, CDHR5, CDKN1A, CDNF, CDON, CEACAM5, CEACAM8, CEL, CELA2A, CELA3A, CEMIP2, CEP20, CEP43, CERT1, CES1, CES2, CES3, CETN3, CFD, CFH, CFHR2, CFHR3, CFHR4, CFHR5, CFI, CFL2, CGREF1, CHAC2, CHAD, CHGA, CHGB, CHI3L1, CHIT1, CHL1, CHMP1A, CHMP2B, CHRD, CHRDL2, CHST11, CHST15, CHST4, CHST9, CIAPIN1, CINP, CKAP4, CKM, CKMT2, CLEC10A, CLEC11A, CLEC12A, CLEC1A, CLEC1B, CLEC3B, CLEC4A, CLEC4C, CLEC4D, CLEC4G, CLEC6A, CLEC7A, CLIC5, CLIP2, CLMP, CLN5, CLPS, CLSTN1, CLSTN2, CLUL1, CMBL, CNDP1, CNN1, CNP, CNPY4, CNRIP1, CNTFR, CNTN1, CNTN2, CNTN3, CNTN4, CNTN5, CNTNAP2, COCH, COL10A1, COL15A1, COL18A1, COL2A1, COL4A1, COL6A1, COL6A2, COL6A3, COL9A1, COLEC10, COLEC11, COLEC12, COMP, COMT, CPA1, CPA4, CPB1, CPB2, CPE, CPLX1, CPM, CPN2, CPNE1, CPOX, CPPED1, CPQ, CPVL, CPXM1, CPZ, CR1, CR2, CRABP2, CRACR2A, CRADD, CRAT, CREB3L4, CREG1, CRELD1, CRELD2, CRH, CRHBP, CRIP2, CRIPTO, CRISP2, CRLF1, CRNN, CROT, CRP, CRTAC1, CRTAM, CRYBB1, CRYGD, CRYZ, CSF1, CSF2RB, CSGALNACT2, CSRP1, CST1, CST2, CST3, CST4, CST5, CST6, CST7, CSTB, CTRB1, CTRB2, CTRC, CTSB, CTSC, CTSD, CTSF, CTSH, CTSL, CTSO, CTSS, CTSV, CTSZ, CX3CL1, CXADR, CXCL1, CXCL10, CXCL11, CXCL12, CXCL13, CXCL14, CXCL16, CXCL5, CXCL6, CXCL8, CXCL9, CYB5A, CYB5D2, CYTL1, DAPP1, DARS1, DARS2, DBI, DCBLD2, DCLK1, DCXR, DDC, DDT, DDX19A, DDX19B, DECR1, DECR2, DEF6, DEFA5, DEFB1, DFFA, DKK1, DKK3, DKKL1, DLD, DLK1, DLK2, DLL1, DNAJB1, DNAJB11, DNAJB12, DNAJB4, DNAJB6, DNAJC10, DNAJC30, DNER, DNMBP, DNPH1, DPEP1, DPEP2, DPP10, DPP4, DPP6, DPP7, DPT, DPY30, DRAXIN, DSC2, DSCAM, DSG2, DSG3, DSG4, DTD1, DTD2, DTX3, DTYMK, DUSP28, DUT, DYNLL2, EBI3, ECH1, ECHS1, ECI2, ECM1, EDAR, EFEMP1, EFNA1, EFNA3, EFS, EGF, EGFL7, EGFLAM, EGFR, EGLN1, ELANE, ELMO1, ELOA, ENAH, ENDOU, ENG, ENGASE, ENO1, ENO2, ENO3, ENPEP, ENPP2, ENPP5, ENPP6, ENPP7, ENSA, ENTPD1, ENTPD5, ENTPD6, EPB41, EPHA1, EPHA10, EPHA2, EPHA4, EPHB1, EPHB2, EPHB4, EPHB6, EPHX2, EPO, EPS8L2, ERAP1, ERAP2, ERBB2, EREG, ERLEC1, ERN1, ERO1B, ERP44, ESAM, ESD, ESM1, ESS2, ETFA, EVA1C, EVL, F11, F11R, F13B, F2, F2R, F5, F7, FABP1, FABP2, FABP4, FABP5, FABP6, FABP9, FAH, FAHD1, FAIM, FAM151A, FAM162A, FAM171B, FAM177A1, FAM20A, FAM20B, FAM234B, FAM3B, FAM3D, FAP, FAS, FASLG, FASN, FBLN1, FBLN5, FBP1, FBP2, FCAR, FCER2, FCGR2A, FCGR2B, FCGR3B, FCMR, FCN1, FCN2, FCRL1, FCRL2, FCRL3, FCRL4, FCRL6, FCRLB, FER, FES, FETUB, FGF2, FGF21, FGF23, FGF5, FGF7, FGFBP1, FGFBP3, FGFR1, FGFR2, FGFR3, FGG, FGL1, FH, FIS1, FJX1, FKBP1B, FKBP4, FKBP5, FKBP7, FLII, FLRT2, FLRT3, FMOD, FN1, FOLH1, FOLR1, FOLR2, FOLR3, FOXO1, FRZB, FST, FSTL1, FSTL3, FTCD, FUCA1, FUT3, FUT5, FUT8, FXYD5, GAA, GALNT10, GALNT13, GALNT16, GALNT2, GALNT3, GALNT7, GALP, GAS1, GAS6, GATM, GBP1, GC, GCDH, GCKR, GCLM, GCNT1, GDF15, GDNF, GFER, GFRA1, GFRA2, GFRAL, GGH, GGPS1, GGT1, GGT5, GHR, GKN2, GLB1, GLCE, GLIPR2, GLO1, GLRX, GLRX2, GLRX3, GLT8D2, GLTPD2, GLYAT, GM2A, GMPR, GMPR2, GNLY, GNMT, GNPDA1, GNPTG, GNRH2, GOLM1, GP2, GP5, GP6, GPA33, GPC1, GPC5, GPC6, GPCPD1, GPD1, GPNMB, GPR37, GPX7, GRAMD1C, GREM1, GRHPR, GRK5, GRN, GRPEL1, GSN, GSR, GSS, GSTA1, GSTA3, GSTO1, GSTP1, GSTT2B, GSTZ1, GUCA2B, GUK1, GXYLT1, GZMA, GZMB, GZMH, GZMK, GZMM, H6PD, HABP4, HADH, HAGH, HAPLN1, HAPLN4, HAVCR1, HAVCR2, HBQ1, HBZ, HCLS1, HDGF, HDGFL3, HDHD2, HDHD3, HEBP1, HEXB, HEXIM2, HGD, HGF, HGFAC, HHIP, HIBCH, HINT1, HJV, HMBS, HMOX1, HNMT, HOMER2, HP, HPCAL1, HPGDS, HPSE, HRG, HS3ST3B1, HS6ST1, HS6ST3, HSD17B14, HSF1, HSP90B1, HSPB1, HSPG2, HTATIP2, HTRA1, HYAL1, HYOU1, ICAM1, ICAM3, ICAM4, ICAM5, ICOSLG, IDH1, IDI1, IDI2, IDO1, IDUA, IFI16, IFNAR1, IFNGR1, IFNGR2, IFNL1, IFNLR1, IGDCC4, IGF1R, IGF2R, IGFALS, IGFBP1, IGFBP2, IGFBP3, IGFBP5, IGFBP6, IGFBP7, IGFBPL1, IGFLR1, IGLL1, IGLON5, IGSF3, IGSF8, IHH, IL10, IL10RB, IL11RA, IL12B, IL12RB1, IL12RB2, IL15RA, IL16, IL17B, IL17D, IL17RA, IL17RB, IL17RD, IL18, IL18BP, IL18R1, IL18RAP, IL1R1, IL1R2, IL1RAP, IL1RN, IL22RA1, IL22RA2, IL23R, IL27, IL27RA, IL2RA, IL2RB, IL32, IL33, IL33R, IL34, IL36R, IL4R, IL5RA, IL6R, IL6ST, IL7R, IL9, IMPA1, INHBB, INHBC, INPP5B, INSL5, IPCEF1, IQGAP2, IRAG1, IRAK4, IRF3, ISCU, ISG15, ISLR2, ISOC1, ITGA11, ITGA2, ITGA6, ITGAM, ITGAV, ITGB2, ITGB5, ITGB6, ITGB7, ITIH1, ITIH2, ITIH3, ITIH4, ITIH5, ITLN1, ITPKA, IVD, KAZALD1, KCNAB2, KDR, KEL, KIAA1549L, KIAA2013, KIR2DL4, KIR2DL5A, KIRREL2, KIT, KITLG, KL, KLB, KLC1, KLK1, KLK10, KLK11, KLK12, KLK13, KLK14, KLK3, KLK4, KLK7, KLK8, KLKB1, KLRB1, KLRD1, KLRK1, KNG1, KPNA6, KREMEN1, KRT20, KRT5, KYAT3, KYNU, LACTB2, LAG3, LAIR1, LAIR2, LAMA4, LAMC2, LAMP3, LANCL1, LARGE1, LAYN, LBP, LCN1, LCT, LDHA, LDHC, LDLRAP1, LEAP2, LECT2, LEFTY2, LEP, LEPR, LGALS1, LGALS2, LGALS3, LGALS3BP, LGALS4, LGALS8, LGALSL, LGMN, LGR4, LIFR, LILRA2, LILRA3, LILRA4, LILRA5, LILRA6, LILRB1, LILRB2, LILRB3, LILRB5, LIMA1, LIPN, LMAN2L, LMNB1, LPA, LPL, LPO, LRIG1, LRIG3, LRP11, LRP12, LRP4, LRP8, LRPAP1, LRRC15, LRRN1, LSAMP, LSP1, LTBP2, LTBP3, LTBR, LTF, LUM, LXN, LY6D, LY75, LY9, LY96, LYAR, LYPD3, LYPD8, LYPLAL1, LYVE1, LYZ, LZIC, MAD1L1, MAGI2, MAN1A2, MAN1C1, MAN2B2, MANBA, MANEA, MANF, MANSC1, MANSC4, MAP4K5, MAPK12, MAPK13, MAPK9, MAPRE2, MARCO, MASP1, MATN2, MATN3, MATN4, MAVS, MAX, MBL2, MCAM, MCEE, MCF2L, MCL1, MDGA1, MEGF10, MEGF9, MEP1B, MEPE, MERTK, MET, METAP1, METTL24, MFAP2, MFAP4, MFGE8, MFNG, MGAT1, MGAT2, MGAT4B, MGAT4C, MGLL, MGMT, MGP, MIA, MITD1, MLYCD, MMAB, MME, MMP1, MMP10, MMP12, MMP13, MMP16, MMP19, MMP3, MMP7, MMP8, MMP9, MPHOSPH8, MPI, MPO, MPPED2, MRC1, MRC2, MSLN, MSMB, MSR1, MSRA, MST1, MSTN, MTHFD2, MTHFS, MTHFSD, MTIF3, MTMR6, MTPAP, MTRF1L, MUC13, MUC16, MX1, MXRA7, MXRA8, MYBPC1, MYDGF, MYOC, MYORG, MYZAP, MZB1, NAAA, NADK, NAGK, NAGLU, NAGPA, NANS, NAP1L4, NAPG, NAXE, NBL1, NBN, NCAM1, NCAM2, NCAN, NCR1, NCS1, NDE1, NDRG3, NDST1, NECTIN2, NECTIN4, NEGR1, NEK7, NELL1, NELL2, NEO1, NETO1, NFASC, NFKB1, NFKBIE, NFU1, NHEJ1, NID2, NINJ1, NIT2, NLGN1, NLGN2, NMB, NME4, NMNAT1, NMRAL1, NMRK1, NNMT, NOG, NOTUM, NPL, NPNT, NPPA, NPPB, NPTX1, NPTX2, NPTXR, NPW, NPY, NQO1, NQO2, NRCAM, NRP1, NRP2, NRTN, NSF, NSFL1C, NT5C, NT5C2, NT5C3A, NT5C3B, NT5DC3, NT5E, NT5M, NTF3, NTM, NTN1, NTN4, NTRK2, NTRK3, NUB1, NUCB1, NUCB2, NUDCD3, NUDT1, NUDT12, NUDT2, NUDT5, NUDT9, OAF, OAS1, OBP2B, ODAM, OGN, OLFM1, OLFM2, OLFM3, OLFML3, OMG, ORM1, OSCAR, OSMR, OVCA2, OXT, P4HB, PACSIN3, PADI2, PADI4, PAEP, PAG1, PAM, PAMR1, PAPPA, PARP1, PARVA, PATE4, PBLD, PC, PCBD1, PCDH1, PCDH17, PCNP, PCOLCE, PCOLCE2, PCSK1, PCSK2, PCSK7, PCSK9, PCYOX1, PDCD1LG2, PDCD5, PDCD6, PDCD6IP, PDE3A, PDE4A, PDE5A, PDGFC, PDGFD, PDGFRA, PDGFRB, PDIA5, PDK1, PDK2, PDLIM1, PDLIM4, PEAR1, PEBP1, PECR, PENK, PF4, PF4V1, PFKFB2, PFKM, PGF, PGLYRP1, PGLYRP2, PGLYRP3, PGM1, PGM2, PGP, PHPT1, PI3, PIANP, PIGR, PIK3AP1, PIK3IP1, PILRA, PILRB, PIP, PIP4K2A, PKLR, PKP2, PLA2G12B, PLA2G15, PLA2G1B, PLA2G2A, PLA2G7, PLA2R1, PLAT, PLAU, PLAUR, PLCG2, PLD3, PLEK, PLEKHA1, PLEKHA7, PLG, PLOD2, PLTP, PLXDC1, PLXDC2, PLXNA1, PLXNA4, PLXNB2, PLXNC1, PLXND1, PMEL, PMM1, PMM2, PNLIPRP1, PNLIPRP2, PODXL, POFUT1, POFUT3, POGLUT1, POGLUT3, POLI, POLM, POMGNT2, PON1, PON2, PON3, POR, POSTN, PPA1, PPCDC, PPCS, PPFIA1, PPIC, PPID, PPIE, PPIL1, PPP1R14A, PPT1, PRCP, PRDX1, PRDX3, PRDX5, PRDX6, PRELP, PREP, PRKCA, PROK1, PROK2, PROS1, PRPSAP1, PRPSAP2, PRSS2, PRSS22, PRSS27, PRSS3, PRSS57, PRSS8, PRTFDC1, PRTG, PRTN3, PRXL2A, PSAP, PSAPL1, PSG1, PSG3, PSG4, PSG7, PSG9, PSMB1, PSMB4, PSMD9, PSME2, PSMG3, PSRC1, PTGDS, PTGES2, PTGFRN, PTGR1, PTGR3, PTHLH, PTK7, PTN, PTPRF, PTPRJ, PTPRM, PTPRN2, PTPRS, PTPRU, PTS, PTX3, PVALB, PVR, PXDN, PXN, PZP, QDPR, QPCT, QPCTL, QSOX1, QSOX2, RAB1A, RAB21, RAB22A, RAB31, RAB6B, RABGAP1L, RAD1, RALB, RAP1GDS1, RARRES1, RARRES2, RBKS, RBM17, RBP1, RBP2, RBP4, RBP5, RECQL, REG1A, REG1B, REG3A, REG3G, REG4, RELT, REN, RET, RETN, REXO2, RFESD, RGMA, RGMB, RIDA, RIGI, RILP, RMDN1, RNASE1, RNASE2, RNASE3, RNASE4, RNASE6, RNASET2, RNPEP, ROBO1, ROBO2, ROR1, ROR2, RPIA, RPN1, RPS6KA1, RRM1, RRM2B, RSPO1, RSPO3, RTBDN, RTN4IP1, RTN4R, RTP4, RWDD1, S100A14, S100A16, S100A2, S100A4, SAA1, SAA2, SAA4, SAMD9L, SAR1A, SARS2, SAT2, SBDS, SCAMP3, SCARA5, SCARB2, SCARF1, SCARF2, SCG3, SCGB1A1, SCGB3A1, SCGB3A2, SCLY, SCO2, SCRN1, SCUBE1, SCUBE3, SDC1, SDCBP2, SDF2, SDF2L1, SDSL, SECTM1, SELE, SELL, SELP, SELPLG, SEMA3C, SEMA3E, SEMA3G, SEMA4A, SEMA4D, SEMA5A, SEMA6A, SEMA6B, SEMA7A, SEPSECS, SEPTIN9, SERPINA1, SERPINA10, SERPINA11, SERPINA12, SERPINA3, SERPINA4, SERPINA5, SERPINA9, SERPINB13, SERPINB5, SERPINB8, SERPINB9, SERPINE1, SERPINE2, SERPINF1, SERPINF2, SERPING1, SERPINH1, SESTD1, SETMAR, SEZ6L, SEZ6L2, SF3B4, SFRP1, SFRP4, SFTPA1, SFTPA2, SFTPB, SFTPD, SGK3, SH3BGRL2, SH3BGRL3, SHANK3, SHBG, SHH, SHMT1, SIAE, SIGLEC1, SIGLEC10, SIGLEC12, SIGLEC14, SIGLEC5, SIGLEC6, SIGLEC7, SIGLEC9, SIRPA, SIRPB1, SIRPG, SIRT3, SKAP1, SLAMF1, SLAMF6, SLAMF7, SLAMF8, SLC16A1, SLC27A4, SLC39A14, SLC39A5, SLITRK1, SLITRK3, SLITRK5, SLITRK6, SLPI, SMAP1, SMOC1, SMOC2, SMPD1, SMPDL3A, SNAP29, SNCA, SNCG, SNPH, SNX1, SNX8, SNX9, SOD1, SOD3, SORCS2, SORD, SORT1, SOST, SPARCL1, SPATA20, SPHK1, SPHK2, SPINK1, SPINK2, SPINK4, SPINK5, SPINK6, SPINK7, SPINT1, SPINT2, SPINT3, SPOCK1, SPOCK2, SPOCK3, SPON1, SPON2, SPRY2, SRA1, SRGN, SRI, SRL, SSC4D, SSC5D, ST3GAL1, ST3GAL6, ST6GAL1, ST8SIA6, STAMBPL1, STARD5, STIM1, STK4, STX16, SULT1A1, SULT1A3, SULT2A1, SUMF2, SV2A, SVEP1, SWAP70, SYK, SYT11, TAC1, TACSTD2, TAFA5, TAGLN, TAGLN2, TAPBPL, TBC1D17, TBC1D23, TBCB, TBCC, TCEA2, TCL1A, TCN1, TDRKH, TEC, TEK, TEPSIN, TES, TESC, TF, TFF1, TFF2, TFF3, TFPI, TFPI2, TFRC, TGFA, TGFB1, TGFBI, TGFBR3, TGM2, TGM3, TGM4, THBD, THBS2, THBS4, THG1L, THOP1, THPO, THSD1, THY1, TIE1, TIGIT, TIMD4, TIMP3, TIMP4, TINAGL1, TIRAP, TK2, TLE5, TLR3, TMEM106A, TMEM106B, TMEM132A, TMEM132B, TMEM132C, TMEM132D, TMEM190, TMPRSS15, TMPRSS5, TNC, TNFAIP3, TNFAIP6, TNFAIP8, TNFRSF10A, TNFRSF10B, TNFRSF11A, TNFRSF13B, TNFRSF14, TNFRSF17, TNFRSF19, TNFRSF1A, TNFRSF1B, TNFRSF6B, TNFRSF8, TNFRSF9, TNFSF10, TNFSF11, TNFSF12, TNFSF13, TNFSF14, TNFSF8, TNR, TP53I3, TPM4, TPMT, TPPP3, TPSAB1, TPSB2, TPST1, TPST2, TRDMT1, TREM1, TREM2, TREML2, TRIM3, TRIM5, TRIP10, TSG101, TSTD1, TWSG1, TXNDC15, TXNL4B, TYMP, TYRO3, UBASH3B, UBE2C, UBE2F, UBXN2B, UCMA, UGDH, UGT1A6, ULK3, UMOD, UNC45A, UNC5C, UNC5D, UPP1, UROD, UROS, USP15, UST, VAMP5, VASH1, VASN, VAT1, VAV1, VCAM1, VCAN, VEGFA, VEGFC, VIM, VIT, VMO1, VNN2, VOPP1, VPS26A, VSIR, VSTM1, VSTM2L, VTCN1, VTN, VWA1, VWA2, VWC2, WARS1, WASF1, WASF3, WFDC1, WFDC2, WFIKKN1, WFIKKN2, WIF1, WWOX, WWP2, XCL1, XCL2, XXYLT1, YEATS4, YWHAB, ZBTB16, ZFAND1, ZG16B, ZYX
